Gene lists read by software from the paper's tables and supplementary files (Rummagene). Names were converted to human gene symbols, whatever the organism studied; row order is not kept.

Genes (5): PRKCA, MAPK1, MAP2K4, MAP2K3, STAT3
Column: 12920_2016_Article_231.nxml--GGI
Caption: four datasets, three searching strategies, and two networks were inspected as shown in Table **5**  Common genes found in the identified subnetworks with at least three gene members across four datasets by using three different approachesGNFS-greedy [14]MAPK1MAP2K3MAP2K4PRKCASTAT3

Paper: PMC5260788
